Paper: PMC9429730
Source: Rummagene, which extracts columns of genes from supplementary tables. Genes are given as human symbols even where the study used another organism, and not in the table's order.

Column: 12916_2022_2476_MOESM1_ESM.xls-8-Unnamed_1; 12916_2022_2476_MOESM2_ESM.xls-7-Unnamed_1
Caption: top two principal components (PCs) for each individual from HapMap 3 (HM3) SNPs of **1**  Additional file 1: Table S1. ICD codes of PAD and T2D. Table S2. MR results between T2D and PAD in Europeans. Table S3. MR results between T2D and PAD in Europeans (without excluding potential pleiotropy SNPs). Table S4. MVMR results between T2D and PAD adjusted by potential risk factors in Europeans. Table S5. Summary of PRS regression of PRS for T2D on PAD status in Europeans. Table S6. Summary of PRS regression of PRS for PAD on T2D status in Europeans. Table S7. Novel SNPs underlying the shared genetics of T2D and PAD in Europeans detected by MTAG. Table S8. Candidate genes associated with comorbid T2D and PAD in Europeans detected by MAGMA. Table S9. Significant SMR associations of gene expression (from Table S8) with T2D, PAD, and their cross-trait. Table S10. MR results between T2D and PAD in East Asians. Table S11. MR results between T2D and PAD in East Asians (without excluding potential pleiotropy SNPs). Table S12. MVMR results between T2D and PAD adjusted by potential risk factors in East Asians. Table S13. Summary of PRS regression of PRS for T2D on PAD status in East Asians. Table S14. Summary of PRS regression of PRS for PAD on T2D status in East Asians. Table S15. Candidate genes associated with comorbid T2D and PAD in East Asians detected by MAGMA. Table S16. Significant SMR associations of gene expression (from Table S15) with T2D, PAD, and their cross-trait. (XLS 383 kb)
Genes (888): RBM5, H2AC17, IL6R, SLC17A2, NOB1, TFAP2B, H4C2, JMJD7, CENPW, MAP2K3, ZNF789, H4C1, FGFR3, KCNK4, SLC6A7, THSD7B, IST1, TMEM87B, ING4, COASY, PDIA6, DHODH, RREB1, CIRBP, CMIP, PCDHGB1, VKORC1, NAA25, CAGE1, SEMA7A, ANKRD28, RELA, PM20D1, TRAIP, PPIP5K2, NME9, G3BP2, BTN1A1, SLC22A3, MTMR9, H2AC11, NRBP1, KIF9, SMARCD2, ZNF664, ZZEF1, ZMAT5, KLF1, FAM219A, ITGA1, ALOX15B, GTF2I, ARHGEF26, SLC2A4RG, KLC2, AVPR1B, SLC35F1, HERC1, H2AC15, COBLL1, CDHR4, GPR137, FOXN3, LDHB, ABCC8, PEAK1, PCDHGA11, ADAMTSL4, STRBP, PURG, CALR, PRSS16, PCDHGA1, CKB, ISL2, MSRA, STARD3, H2AC12, BTN3A1, ZBED8L, SLC38A11, SOX7, ESR2, H1-1, QPCTL, COPZ2, NSUN3, INTS8, ADCY5, H1-2, DNAI1, MAP3K11, USP25, ZNF655, TRMT2A, CCDC97, C12orf43, H2AC14, C1QTNF4, DEFB113, PCDHGB7, GPR4, KCNK7, SHISA4, TMEM160, SCN4A, PCBD1, ATP5MF, ACVR1C, CTTNBP2, RGS17, CCDC89, GEN1, ZSCAN9, ATP5F1D, GPR84, PRKRIP1, PUM1, TOX3, VWA5B1, LMOD1, MGA, FGF2, KPNA4, WFS1, MTTP, FGFBP3, ZNF593, DDX42, STK11, PACS1, UBE3C, ZNRD2, TSLIG2, CCNE2, RAPGEF1, PGBD1, VTI1A, KAT8, TTC38, ENO3, IMP3, YWHAH, CRB2, UQCR10, BCL2, BCL2L15, SEMA3F, INKA1, ERBB2, CCR10, NAP1L5, CALCOCO2, RSBN1, SNAPC4, PATJ, DCAF7, HOXB13, PXMP4, PSMD6, GATAD2A, KLHL3, HSD17B12, UBE2Z, GNAS, PCDHGA9, ZNF148, GNAT1, SLC17A3, RIOK3, POP5, ZKSCAN8, H4C7, DNASE1L3, SH2B3, RCVRN, PPP1R1B, NEUROG3, E2F3, ARMC8, NOTCH2, TRPM5, CSNK1G3, IL17A, YJEFN3, OR5B17, HNF1B, LIME1, MAP2K7, ANKDD1B, PKDREJ, TSHZ3, FBXL20, TGFBR3L, DMXL2, MRPL52, MRAS, NFAT5, RNF167, MTMR4, PLEKHH2, IGF2BP1, PRSS53, TRIM38, ABCB10, TSKU, MIEN1, RELN, SPAG7, PABPC4, AP4B1, GALNT16, RPAP1, NUS1, GUCY2D, CTXN1, PINX1, HNF1A, H2AC4, GRK4, LPXN, H3C2, TCEA2, IP6K1, HAX1, H2BC9, HHATL, DAND5, TCF7L2, OPRL1, CHADL, SNRPD2, RNF32, SREBF1, USP5, TSPAN8, UBR4, HIP1R, NUCB2, SGK2, CYB5D2, MARK3, TSSK6, ZNF512B, BLK, SNAPC2, PAM, GTF3C2, BTN2A1, GIPR, NBEAL2, TIGAR, INTS10, C8orf74, JAK2, ZNF394, L3MBTL2, KCNH3, CLK3, UBL7, TRMT61A, PNMT, HCRT, DNAH2, ATP6V0A1, H2BC12, ZSCAN26, STK17B, H3C12, SLC30A8, SLC39A10, CPSF4, EMC1, LTO1, DEFB110, FSHB, BCAR1, SIX5, TMEM151A, DPP4, C1orf94, PPP2R2C, H2AC6, ATP5MC1, CDK11B, SLC35G5, SPSB2, ACRBP, NEIL1, TMEM18, LRRC66, EIF2B4, MSGN1, IDE, LETM1, H2BC3, RBBP5, SPTB, NECAB3, NUAK2, ATN1, PCDHGB6, UBE2E2, FAM234A, PELO, THADA, SCYL1, DMPK, NQO1, HTR4, KL, PRR36, PPP1R3B, GRP, ATP6V1C2, ZBTB46, SLC7A7, ARL14, SKA2, NT5C1A, MMP14, RNF123, LRRC23, ASPHD2, REP15, ZNF341, GLIS3, HPCAL4, H4C9, MGAT1, MUC3A, SMC6, HSF1, PDE2A, MAPKBP1, FTSJ3, PLEKHA1, HTT, ENO2, SMC4, MAGI3, C12orf42, ATP8B2, CDPF1, DNAJC12, TXNRD2, WRAP53, TIMM44, ZKSCAN5, SNX17, MRTO4, MPPED2, SPDYE6, STARD10, AQP8, DUSP16, MAP3K20, LINGO1, ADAM30, NUDT5, SSPN, CWH43, H2BC17, CAMTA2, PSMA1, OR2B6, LRRC8E, PDIA2, SH3PXD2B, CDC123, PPARG, CEP68, SPINK7, ATXN7, LTBP3, CLEC18A, MTNR1B, BHLHE41, RGS19, ENHO, ZKSCAN2, ARID5B, COL4A2, MRPS35, FBXO38, SPATA18, SEPSECS, MEIOSIN, PCDHGB5, DEFB114, C1orf185, ALOX12B, TUBG2, CRPPA, TRMU, PPM1K, SEC16B, FBXO21, ORAI2, BAG5, ADARB1, TSSC4, MAN1A2, H3C1, KLHL7, EFNB3, NPAS1, MIDN, GIP, SGCB, CNIH2, LIMD2, IPO9, EHBP1L1, TGFBRAP1, PCDHGB3, LRP12, PRAC1, NCR3LG1, FARSA, ATP2A3, HSPB9, ZFP36L2, SLC17A1, PSAPL1, ZKSCAN3, H2BC15, SLC66A1, SPPL3, DNAJC5, FMNL3, IGF2, STAT3, BTN3A2, IFT172, PHF13, PLD2, SLC12A8, MLX, SCRT1, RAI1, AMIGO3, CCDC62, KCNA1, BOP1, HERPUD2, PDE3B, MERTK, PCDHGA7, MST1R, GH1, PBX4, FAF1, KPNA2, HERC3, SLC26A9, H2AC13, DIP2B, RAD51C, ZGPAT, HHEX, UBAP2L, CCDC33, ZFP91, CCDC12, NDUFA13, ZNF513, TEX14, H3C7, HAUS6, CRISP1, AKR7A2, KIF1C, SEPTIN4, PFN1, MCRS1, DNAI4, POC5, TRIM63, BDNF, MARCKS, CSHL1, BTD, DCLRE1B, PDE4B, TRMT10A, FBXO46, CNKSR1, TP53INP1, PRPF6, MON1A, MLXIPL, SLC30A2, GLP2R, PCDHGB2, ESYT3, PPARA, UBA7, CARD9, GTSE1, RABGAP1, MED1, EYA2, ARL15, PKHD1, PSMC5, TCAP, CRTC1, DHX36, INS, EDC3, CDKN2A, COL27A1, TBL2, WIPI1, COMT, TRAFD1, CDK12, WNT8B, DNLZ, DEFB112, PPM1E, NECTIN2, KLHL42, NAGLU, GIN1, PLA2G4B, CAMKV, STRN, SSR1, OPA3, FAM89B, SEZ6L, ARVCF, RAB5C, ZSCAN12, CHRNE, C20orf144, ZNF618, H3C3, ITPKA, GCKR, SPTBN5, KCNQ1, CABP7, MACF1, CD81, HCN1, AP3S2, ALOXE3, MST1, ANKH, GCDH, DNASE2, SIN3A, SIDT1, IGF2BP2, OR6K3, SUMO1, ANK1, ZNF322, KCNS3, ZBTB6, KRTCAP3, SEC61A2, GOLGA6C, H3C8, JAZF1, DSTYK, PKD1L3, HIVEP2, NNT, SYCE2, ARHGDIG, LTK, CCND2, SPHKAP, STRADA, TSPAN9, MPV17, FAM110D, YIF1A, HMGA2, PPFIBP1, PRSS36, CDKN1C, SOX18, FAM167A, BTN3A3, SPATA31H1, ZFP1, HEYL, UBE2D3, POM121L2, DHX58, H4C13, DCUN1D4, DUSP29, OXA1L, TH, FCHSD2, H3C11, KLF14, BTN2A2, GP1BA, SUGP1, PGAP3, EXTL1, H1-6, SPRED2, CCND1, FAIM, ZNF646, SNF8, LPL, CYTIP, BCL11A, MSANTD1, TSPAN3, DNAH7, CHMP4B, MINK1, COL16A1, CETP, TLE1, DENND6B, KLHL18, KCNH6, UNC5C, H4C11, PCDHGA6, ZKSCAN4, TTLL6, CISD2, TOMM7, WRN, RMC1, RCN2, PCNX3, PPM1G, RSPO3, SLC38A3, H2BC11, TMCC2, H2BC14, ASCC2, PCDHGA12, SYN2, GRM7, TRIM37, PI16, SETD2, BMP8A, PDIK1L, KLHL40, MAU2, RHEX, GMPPB, MAML3, ACSL1, SPINK9, TCF12, SLC9B2, NLGN1, PHTF1, SAG, KCNH4, ERP29, GOLGA6D, SLC25A11, FBXL22, KCNJ11, FHL2, TUBG1, ATP8B4, VPS37B, NOP14, LPAR5, CPEB3, ST6GAL1, EML2, CDKN2B, PRSS8, THAP3, TACO1, HMG20A, MC4R, INCA1, GPR149, KCNJ8, ZNF790, FNDC4, HFE, OR2B2, PCDHGA4, CDCA3, OR5B21, ZSCAN16, EFCAB13, GH2, CTRB2, CSH2, OR5B3, C17orf58, SLC22A2, ANPEP, TRIM59, HMGA1, IL17F, DDX19A, NFE2L1, STAT5A, SLMAP, BAZ2B, TRHR, H4C8, MTCH1, SLC5A1, CLEC14A, RRAGA, CEP70, MCL1, GRB14, PCDHGA10, SCAPER, CSH1, TRPS1, MTPAP, E2F6, CATSPERZ, H1-5, H4C3, SYMPK, EVI5L, H2BC13, SLC9B1, PRAC2, TOM1L2, CD79B, PSTPIP1, SGPL1, RC3H2, GPAT4, ANKFY1, RANBP1, AFG2A, PPP2R2B, GNRHR, GPR137B, PCDHGA8, SLC1A4, TYRO3, DHTKD1, PSMC3IP, RANGAP1, ERO1B, CCDC47, RAD23A, SIPA1, B4GALNT2, CDKAL1, SORCS2, MIER1, ARL14EP, RGS11, MAST1, C22orf42, ZC3H4, CILP2, COMMD4, TFRC, H4C12, PCDHGA5, PTPN9, MDGA2, TPI1, RAB1B, ATG16L1, KIF11, SMIM29, ZBTB26, LKAAEAR1, RETREG3, MAP3K3, NUDT6, OR5B12, PPP6R2, SLC35D1, KAT2A, ZMIZ1, SNUPN, PDGFA, NOP58, ACTL10, PRPF40B, SYTL2, RAB1A, ETS1, HSD17B1, PLEKHG3, DCAF5, ONECUT1, NCKAP5L, PCDHGB4, EMB, XKR6, DGCR8, PHETA1, FAM186B, RBM6, GUCY1A2, BAHCC1, GADD45GIP1, SCN10A, CCDC13, UCKL1, RTL1, DGKD, OR5B2, CNTF, TMBIM6, NPBWR2, NRXN3, INSR, CTRB1, TANGO2, SLC75A1, TCF4, PCDHGA3, GPSM1, FOXA3, CABP1, ARPIN, CDKN2C, AKNA, FTO, ATXN2, ZSCAN31, E2F1, NPC1, PROX1, CAVIN1, H3C10, BPTF, ATF1, HECTD4, WHRN, LONRF1, OASL, PDE8B, NKAPL, PLXNB2, TIMP4, BTAF1, DMWD, DRC3, DGAT1, MANSC4, VEGFA, H2AC16, PLEKHH3, EXD2, AKR7A3, PCDHGA2, MAN2C1, ZNF668, ARAP1, RPL10L, GPR21, ZNF333, CCDC171, BCL2L11, CDX1, FLNB, AQP10, BCKDK, ZNF385D, MBNL1, UBE2G1, FPGT, SENP6, SLCO4C1, JAKMIP3, RSPH6A, C17orf107, WWP2, PTPN22, EP300

Column: 12916_2022_2476_MOESM1_ESM.xls-9-Unnamed_1; 12916_2022_2476_MOESM2_ESM.xls-8-Unnamed_1
Genes (26): ZZEF1, CCND2, TP53INP1, STRADA, THADA, SMARCD2, FMNL3, SLC39A10, ZBTB46, MIER1, SGCB, STARD10, TIGAR, MLX, KLHL42, RBM6, PABPC4, PLEKHG3, CHMP4B, KCNJ11, BCKDK, CEP68, PRSS16, ZSCAN16, ANKFY1, KLHL7

Column: 12916_2022_2476_MOESM1_ESM.xls-15-Unnamed_1; 12916_2022_2476_MOESM2_ESM.xls-14-Unnamed_1
Genes (361): HPSE2, SYNGAP1, FBXO46, DNAH8, PITPNM2, MYPOP, LRRC17, TAT, TNFAIP6, NOTCH1, EXD2, NSD1, VPS13C, CAMK1D, GINS4, IFT172, PHLPP2, DHTKD1, GNAO1, SLC16A11, SPNS3, TUBG2, CDC123, ZNRF3, ZNF621, MAU2, ALOX12, HHIP, BOC, PRELID1, PRAC2, UBE2Z, SIAH1, UTP3, AAMP, DMRTA2, MEIOSIN, INAFM2, IGF2, UBE2G1, TCF7L2, TK2, PAX4, NBR1, RAB11FIP4, KLHL42, SLC67A1, GPAT4, GDAP1L1, GLP1R, HDDC3, HMGA1, YKT6, TMEM18, FOXA3, LONP2, HOXB13, MTRFR, ZNF257, SPON2, CCNE2, RPL27A, KCNK16, TSEN15, ENTPD3, LMAN2, IRF2BP1, MPHOSPH9, HABP4, GCC1, ZNF620, MYL7, TH, PELO, C1orf185, PHGR1, SAYSD1, PLCL1, ARL6IP4, CPN1, FBXW7, ANKRD26, SYMPK, DCBLD1, GAB2, GPSM1, HNF1A, E2F3, HMG20A, ANPEP, SBNO1, PKD1L3, SH2B3, SNAPC4, CDKN2C, POU4F3, CDKAL1, ABL2, BRCA1, KNSTRN, VAT1, HSPG2, ZMIZ1, JCHAIN, ANKRD63, TMEM106A, NUDT5, CARD9, EPC2, INS, SAR1B, IDE, UBE2E2, FAF1, HMGA2, MAEA, LIPH, ABCB9, SKP2, ATXN2, STEAP2, ATP2A3, CPNE7, EVI2B, PLCB2, BOLL, HMGXB4, ITGA1, UGT2B7, SLC30A8, MINDY1, ATP5MC1, RNF6, TUBG1, LTO1, NETO2, UNC45A, CMTM3, HSD17B1, ATXN7, BMF, NANOS2, KIF6, CHST4, AUTS2, ACTN1, WSCD2, TXNRD2, PRAC1, DEPDC1B, ANXA9, USP48, ASGR2, VPS33B, UVSSA, UQCC2, QPCTL, LMBRD2, SELENBP1, FGFR4, PLEKHA1, COASY, LINGO1, FITM2, KCNB2, CHST14, KCNQ1, FNDC4, NEUROG3, HNF4A, CDK2AP1, SPRED2, TSSK6, LDLRAD2, PEAK1, RPTOR, STK17B, EVI2A, IGF2BP2, RSPO3, GOPC, ANK1, KMT5A, GINS2, GRSF1, ZNF805, SETD5, ZNF800, SNX33, ZNF512, ZFHX3, DISP2, TTLL6, CHMP1A, SENP2, PLCD3, IVD, DNAH7, CMTM1, HTRA1, INPP5E, TMBIM1, KLF14, SUGP1, MAN2A2, DCK, SPATA31H1, REP15, PRRT4, RETREG3, SNRPD2, KL, RASGRP1, ZNF19, POLD2, TOR3A, NUS1, EML2, TMEM154, CCDC121, MLX, C2CD4B, PLEKHH3, NAGLU, AEBP1, GLIS3, ZBTB9, RILPL2, R3HDML, PRC1, SEC16A, FTO, MOB1B, NFATC1, ARPIN, CCDC9B, MANSC4, ZNF148, ARF5, MRPS35, TSPAN8, CRB2, ZNF346, DNLZ, MARVELD3, KCNK17, BCL6B, SOAT1, GAK, CDK8, MLN, IL20RA, STEAP1, UBE3C, C2CD4A, SLC39A10, RIF1, OGFOD2, IMP3, ANKFY1, CDKN1C, THOC7, USP35, PAK6, CFAP69, PHLDA2, AP1G1, OASL, EXOC6, FAM20B, ACBD4, C12orf43, CCND1, IGFBP3, CNTNAP1, IFI35, SND1, EZH1, ENTR1, PTPN9, NAP1L4, PTEN, RBM28, RUFY3, TLE1, DCAF5, RCCD1, DGKD, PRUNE1, CASR, COBLL1, GPR4, OSER1, RAB24, LEP, NADK2, SNUPN, CKLF, ZNF713, ADCY5, ZNF619, AP3S2, GRB14, SMIM29, KIF11, PSMC3IP, ITPR3, GIPR, RAP1GAP, NR6A1, PSMD6, LRRC4, FSCN3, SINHCAF, CDK19, GCKR, JPT1, MARS2, BAK1, OR13J1, TMEM86B, BAHD1, GATAD2A, CLEC10A, SEC61A2, SNRNP35, LEMD2, SLC16A13, RPL14, NUDT3, ATP6V0A1, BMP8A, NF1, RNASEK, CSGALNACT1, DPEP1, CMTM2, ZFAND3, GAREM1, PMPCA, LRRC74A, OMG, GCK, HNF1B, BRD1, TRIM66, TSPAN3, SAG, NOVA2, MXD3, JADE2, HHEX, MACF1, ARMS2, SLC35D3, CCR10, BACC1, CALCOCO2, BRAF, RND2, CTBP1

Column: 12916_2022_2476_MOESM1_ESM.xls-16-Unnamed_1; 12916_2022_2476_MOESM2_ESM.xls-15-Unnamed_1
Genes (15): MACF1, IMP3, TLE1, MOB1B, GATAD2A, PLEKHA1, KCNQ1, KCNK17, ARF5, GINS2, PSMC3IP, AP3S2, ANKFY1, RNASEK, BRCA1
